Gene lists read by software from the paper's tables and supplementary files (Rummagene). Names were converted to human gene symbols, whatever the organism studied; row order is not kept.

Genes (648): ARID5B, PSMA6, SLC2A12, PI4KB, NKX2-2, ADARB1, SCD, MYO18A, PIK3C3, KCNG2, WIPF3, SETD2, BIRC7, IFNA13, LOXL2, TESC, RPL8, KIF19, ADAM28, JUP, CHRNA6, FGF14, RPL11, MAGT1, NUP155, SPTLC2, BLOC1S5, NDNF, EPGN, ACTR3B, CHM, TREX2, PIP4K2A, AP2A2, ROCK2, TKFC, DDN, TPH2, TF, KCNMB3, STAT5A, EPAS1, NKX6-1, DOC2B, DHX34, THOC6, DSC1, SLC2A13, DNAJC1, PRKACG, MYL2, CLCN7, SOCS3, RAB18, FGF23, PSMA3, DNMT1, GRIN2C, CHMP4B, SLC12A7, RAP1A, MYH14, EIF2AK2, LRFN3, ALKBH5, PRKCE, MAF, FRMPD4, SPDYE4, CLSTN3, NCS1, RHOA, GABRR2, MRE11, ICOSLG, RPS27L, RNF8, TACR3, DEPTOR, PTK2, GBP1, GLMN, POLG, ADAM9, SNX3, FGF10, PTPRN, WNT4, ODC1, BCL3, ACTN4, FGB, TSHZ1, ADAM20, MARCO, TNKS, PJA2, HNRNPM, CDK11A, SFT2D3, SCARB1, GAB2, NCAM1, TCF3, CTDSPL2, KRT23, SOS2, CLEC7A, MAN1A2, IVD, HSPA4L, KCNK18, LHX1, HDAC1, MAP3K9, CBR3, ADAM8, ELAPOR1, PRDM7, ATP6V0A2, OR2F1, TRMT10A, MT3, EREG, PAX5, BRCA2, AAMP, SLC36A1, ZBTB4, RARG, GALNT3, INSR, CUX2, ZBTB1, IFNA5, IFT52, KCNK5, FER, ERG28, HHEX, ACSS2, CFAP54, KCNH1, ENG, TFAP2B, PIEZO1, CTNNB1, FBXL15, DCLRE1A, SLC38A2, IL31RA, COPG1, AGTR2, NUDT1, CX3CL1, RAB11A, GNA13, WAC, TSPAN2, TNR, ITGA8, ITIH4, TSC2, NRIP1, PDE4C, PCYT1A, MOCOS, H2BW2, XPNPEP1, PRPF8, RNF181, RASGRP1, DDIT4, GNB1, CTSZ, CD1E, TXN2, RPL5, LDB1, KCNC4, CCNB1, KDR, CLIP1, DCN, IL6R, OGG1, CYB5R1, ANXA2, AKAP6, CACNG7, TFR2, NFS1, ARHGEF4, MRPL55, FMOD, CDK5RAP3, EPHA7, FLT1, STK39, LAMTOR1, ZPR1, ARHGEF1, SRD5A1, SPCS1, PTPN2, SHOX2, FBXO32, NFIC, SLC34A1, AP3S2, NCK1, MMP7, LIPT2, DISC1, UBE2D3, MBOAT2, FA2H, CEPT1, ARHGEF15, GDI1, FOS, PLA2G15, LSM4, IGFBP7, HMGA2, MRPL16, JUNB, RPL13, FMN1, COMT, PAX6, DDC, TMC1, SEC24B, WFS1, NDUFA13, MECP2, CHRNB1, ARCN1, PRKG1, SERINC5, HNRNPR, OGT, SLC16A3, RAB5B, UBR5, SLC31A2, NSMAF, SLC9A1, NHERF1, KHDRBS1, HLA-DRB4, SFPQ, GUCY1A1, ID2, SUMO4, EHD3, UPF1, SLIT3, OXTR, SUSD4, RAD17, RABL2A, STAT5B, BMP6, MYH10, PLK1, ARHGAP4, TXNDC8, ADAM29, ARRB1, PSMB5, IKBKG, BANF1, MAPK1, TMF1, PLPP3, CNR1, ATG13, FAM20A, DGAT2L6, ETV2, KLF5, CXCL5, CCL19, OR6C3, DPEP1, AGO2, FOXO1, APP, TRRAP, NEU1, CRTC3, SFR1, BCL9L, CPQ, KANK2, SNX27, NDUFAF1, CEP20, AREG, DNAAF3, PDK1, UBR1, NUMA1, UROD, PKD1L3, EVL, GTF2F1, SERPINB3, STK11, ARHGEF5, SIN3A, DCLK2, TLR7, WDR36, MDC1, NUFIP1, PKIG, TBC1D24, TIPARP, NOD1, TRIM67, PPP2CA, SNPH, LAMB2, CDK1, IFI27, RCSD1, SPON2, MEAF6, GPD1, PRKCQ, DEUP1, RAB22A, FAM20C, BOK, H3C2, CARM1, FCER1A, SERPING1, PAK1IP1, FFAR3, RAPGEF3, DUSP4, C15orf62, SALL1, CCDC126, RETN, PSEN1, ARIH2, SLC26A6, DNAJC6, BUB3, PRPF39, MTOR, IL6, NUDT3, FGF1, SHTN1, LRRC26, CHRNB2, CLCA1, DCAF16, IL2, GFAP, CLSTN2, SLC29A1, RTN4R, DRC1, SRI, PUM1, KNG1, TULP1, RASL11B, RDX, PRKAR1B, AURKB, CTSW, TRMT5, TIMP3, UGT1A1, HAUS1, PZP, TGFB3, SUMO1, ADCY1, HP, PSME4, GRK2, AQP1, FXR1, VAPA, STUB1, MPC2, IL6ST, HS3ST2, CTSC, CBARP, ABCB11, HCAR2, PSMA1, PPRC1, PRLR, WRN, PAX3, BCL2L11, PPFIBP1, CASQ2, RSU1, GALNTL5, PBRM1, ZNF280D, TSPAN32, TOLLIP, SERPINE1, NLRX1, RABEPK, CYLD, TLR3, ANXA1, PPP5C, OPRK1, GALK1, NPAS4, TTK, CHCHD10, ESRRB, MSH2, ATP1B3, WIPF1, NFKBIE, SMAD7, GATA4, TET3, RAP1GAP, CLTC, INPP5E, IMMP2L, OR4A15, IL33R, RPS23, DYRK3, APCDD1, IFNA1, DCAF13, GAB1, MC1R, ENDOG, HCFC1, FNIP2, NTN1, MCOLN3, MMRN2, CHRM1, MT2A, SEC16B, GPHN, NGFR, GDPD5, MAP1LC3B2, HLA-DRB5, PPP1R13L, TUBGCP2, NFKBIA, SPTA1, PPARD, CLEC4C, DAG1, XBP1, RPL23, GNB2, AFG3L2, SCFD2, MAOB, CD81, HNF4A, ARL2, PIK3R6, RABAC1, KIF16B, PKD1L1, RIMS2, PADI4, ADCYAP1, CRIM1, KCNA1, RPL21, PIH1D1, A4GALT, TNFRSF11A, PSMD9, CYTL1, GOLGA5, YKT6, PTGER4, KIF2A, CDIPT, METTL17, TGFB2, THRA, SFRP2, KPNA2, RAC3, STOML2, GAD1, ERCC2, GPR173, PIGA, S1PR1, SYT4, STK25, ANOS1, CCL2, TUBG1, INPP5K, AIF1L, DDX6, NBL1, KRAS, PPP1R3D, BAX, BIN2, SRRM2, PIDD1, EZH2, FGF5, JAKMIP1, USP14, MERTK, MSN, CD72, PCM1, NLGN2, CRX, SMG6, SLC25A1, GFRA2, PLA2G4F, KDM5A, NRP1, PKD2, STK3, PRKCD, SCN11A, DMP1, CCDC8, NT5C, EPHX2, PEBP1, TAB2, AKT2, EGLN1, GCAT, PRDX1, NDUFB2, ASMT, BRINP2, ASIC2, VTA1, HLA-DPA1, TYMS, RPL7, EID2, VAMP8, FLRT2, NR1I3, PLA2G4A, SOCS7, SCNN1G, PSMD5, HAP1, SMAD9, HMGCR, ARHGAP9, TRDN, IFNG, PALB2, CISH, SPTBN4, RBMX2, TMEM39B, L1CAM, NUP62, B4GALT1, CACUL1, RAD18, PINK1, TLR6, RNF14, RAB1A, RELA, ATP9A, OR10Q1, NLRP6, OR2L3, IFNL2, AICDA, MMP26, FBXW8, KIF3B, RASD1, IRF1, MEF2A, ABL2, COL16A1, APOA1, TRIM39, NEK6, AKR1D1, PRSS58, VAX1, ABL1, ACOT7, KCNS3, CERS4, DISP1, EXPH5, TIAM1, ING1, DNAJC5, ZNF136, MAGI3, HEY2, AGER, GLRA3, ARL6, GYG1, OR5B12, RIPK3, CA7, AKAP7, DVL1, KEAP1, SCUBE3, TOMM22, ATOH8, OR51T1, IFT74, KPNB1, FMO2, RBFOX3, TUBB1, SEMA3D, SLC7A6, CD36, P2RY14, MAPK10
Column: pone.0200003.s006.txt--Unnamed_246

Genes (648): TUBB4A, SLC5A7, AACS, ACTR8, KPNA4, NOMO2, ARL6IP1, APOA1, CAV1, GNAQ, CTSE, KAT6B, XRCC5, SEMA3E, TACSTD2, NRG4, TRIM62, SNRNP48, YWHAZ, MPEG1, PTK2, EFNA2, NPTN, RIMS3, ING2, CYCS, SLC1A2, DOCK7, NCBP1, IL22RA2, SERPINA10, CEP250, PYGO2, UBB, CPSF1, RRAD, BAIAP2L2, ACVR1B, SOX4, RXFP4, GOLGA2, TBC1D24, FUZ, BBS4, SLC30A4, PDK3, ATOH1, CENPK, DCXR, ATP6V0E2, CCL2, CD74, KANK1, CAPN2, SOX9, PPP1CC, ZMYND8, H3C10, TLR9, CRTAM, FYTTD1, YOD1, HSF2, HMGB1, POLR2F, CD7, KCNN4, CD8B, LDLR, CRADD, RASSF1, STRAP, SIKE1, CHST9, LHX5, TNS1, APBB1IP, BCL2L11, PBX1, PLA2G10, CPNE6, ATP2A3, GTF2H1, GNA12, SPINT2, TRAF2, COPS8, CLU, VPS8, GRK5, RPS15A, FOXRED1, CHMP4B, MAN1C1, GRHL3, ATXN2, FLT3, OSBPL8, P2RX1, GRIK5, PEX3, CDKN3, NUDT3, OR13A1, SH3GLB1, CAMKK1, CASP10, MAGI2, CD40LG, FAU, IL17A, OR2B6, CYP27A1, AMBN, MYO9B, RPTOR, NCOA2, DNAJA1, C4BPB, IFNK, CHRM5, CDON, C1GALT1, CLDN3, USF1, CACNG8, RGS9, HAND2, KIF16B, ATOX1, SLC24A4, IFT54, OR1D2, ROCK1, RRAS2, CDC20, XPO7, MAVS, RPL28, FZD6, MAPK10, CD276, PRPF18, ANTXR1, CLIC1, IQSEC2, CIPC, TNFSF9, TRIM63, SMC1A, FBLN5, CST3, PRSS12, CNTNAP2, ADIPOQ, GLRX, CHD7, TIMM13, CD93, TIMM50, ARPC3, RYR2, PSMD5, MYCN, RPP30, UCN2, MSC, CASQ2, BCL11B, OPRPN, CCKAR, GRN, MC4R, CARM1, MOCS3, KLK6, GCHFR, ALYREF, CLIP1, RABGGTA, DUSP14, SLC16A11, ALLC, TWF2, PRELID1, ATIC, APOA2, CCNB1, CGN, ITGB1, STX1A, KCNQ1, CD6, DNAH1, HTRA2, YAP1, MAPK7, HMGCS2, ATP9A, UNC13D, UBE2N, RPS27A, B4GALT1, SNX19, OR1L4, UBA3, KCNJ6, PDGFRB, ATP12A, CDK5, FADS1, SEC14L5, RSPO3, POU5F1, EDC3, MIS12, NR1D2, ATP5PD, MAPKAPK5, CNTN4, KCNE5, VAMP8, TNFRSF9, RBPJ, AKR1C4, CC2D1A, RPL10A, INPP1, IRAK1, CRABP2, EIF4EBP2, PDE4D, SIX1, PCSK2, ARHGAP22, CXCR3, CTNNB1, SYT13, GJB5, SLC8A3, RXRA, DNAH14, MDFIC, PSME4, CARMIL1, EIF4E, CALM1, CYP39A1, GPATCH2, NDE1, CLVS2, PSMB5, TLR1, DNAJC19, MTSS1, RNF5, CACNA1D, PTTG1, DUSP2, SPEF2, GIGYF2, C15orf62, NDEL1, CLTRN, ANAPC11, CABP4, OLIG1, CHRNB2, SELENOI, BCL3, CCR2, PPIG, NGFR, TRIM28, TCP11, TRIM22, NKX2-2, FOXB1, PKD2L2, TP53, SERPINB2, RAB6A, CXCL10, RYR3, DICER1, EP300, CA4, FEM1A, RNASEL, HYAL4, ZNF138, INSL3, CENPW, GATA3, PTK2B, POU4F1, BMF, H3C8, MECOM, ADRB2, EIF3C, PURA, CDC42SE1, PTPN23, TNFAIP8, MAP4K2, GAS6, CREBBP, CALM2, SNAPIN, PRICKLE2, DLC1, ITIH6, MEGF8, POMC, STK39, ACTR3C, SUCO, TFAP2A, NFS1, INSIG1, DNER, HECW1, KCNN3, PTPN1, NUP188, PARPBP, CHMP5, CEBPE, GNG5, TAPBP, MFF, HLA-DRB4, VANGL2, BBS2, CFL1, RELA, KCNU1, SLC6A15, GBP1, PPP1R14A, RAD17, RAP1A, OR8U3, CXCL5, MED14, PIK3CB, MRPS12, BSPRY, BCKDHA, CCL17, CALCA, GMIP, VCP, OR1I1, PODXL2, TYSND1, ZNF195, RPL27, TRPM6, HLA-DQA1, P2RY1, SOS1, PRKG1, ADAMTS20, METTL21A, SLMAP, SERPINA2, PSEN1, ADAP2, ITGAV, NPC1, ATP1B2, ATP8B1, GPC2, PTPRZ1, SPART, PSMD14, ENY2, SOX18, SDC1, KPNA5, VWCE, BCAT1, IL6ST, APCS, RPL37, SLC12A5, MUC1, FLNA, AGK, ARHGAP27, PINK1, PRKDC, ST3GAL1, OR10G6, PLOD3, ARL6IP5, TPP2, KIN, CITED1, MSN, CPEB1, SUN2, PNPT1, GSK3B, RRP36, DRD4, NR6A1, DTNBP1, GABARAPL2, SGSH, PDK2, ARHGEF2, FOXC2, GOPC, NCR3, KAT5, SMC4, KDM1A, HNRNPD, EGFR, BAG6, CIMAP3, PSMD13, OR2M2, ADCY8, SMARCC1, USP28, BBS10, VTN, ZDHHC16, APBA1, OAZ1, GSS, PMPCA, PDCL, GNPDA1, PLK1, MCCC1, SLC25A25, RET, DLG4, FBP1, MTREX, FZD7, CTSH, AP1S3, E2F1, ZNF446, RAB35, NAPA, NPSR1, MED1, BAX, CCL1, MAS1, BMP7, PAFAH1B1, CSN3, SOX1, EPHB1, SRI, PCLO, TGFBR1, XCL1, TMEM176B, SH2D1A, TRIM6, MSH4, UBE2T, RPL37A, TRIP11, ADAM8, RP1L1, EXOC4, HS6ST3, GRIN2B, PALLD, NDUFAF5, CCL3L3, RILP, INO80, IFNB1, PAK1, RUFY3, CEP20, PXK, RRH, TJP1, NUCLEOLIN, PLEKHF1, BIRC2, PTGS2, FTO, NNT, PENK, DYNC1I2, IRS2, ADA, PROP1, MAN1A1, CPD, IL1B, PLCH2, WDR12, TSPAN5, SACS, CDKL5, HCRT, ARRB2, FDPS, GNRH1, LNPEP, PDSS1, NIPBL, TSC1, ESPL1, EHD3, RUBCN, MMP2, RING1, MYOF, PDE1B, LAMTOR4, CIAPIN1, ANAPC2, COL9A2, CDK5R1, TMEM161A, IFITM1, RPP14, MT3, GTF2H3, NCBP2, RNF34, CDKN2A, RAD21, ZP4, OPRD1, ACVR1C, IL33, CYP24A1, NUP62, SFTPD, SACK1D, CNEP1R1, KL, EIF4EBP1, GDF9, RAB3GAP2, PTPRC, CDK9, CLIP2, ARRDC3, CCNQ, BTRC, LIPH, TSPAN17, MYL12A, STING1, ANKIB1, SCNN1A, KCNMB4, ARL6, RCBTB2, CDY2A, ZSCAN25, SPHK2, SNX3, SCN1B, ATP5MF, CDKL4, RPP25, CD4, NF2, PHIP, FOXC1, CYP2A13, SDF4, IFNE, MAF, YBX3, OR14J1, PDE6C, FECH, TCTN2, CREB3L4, AKT2, MTFR1L, DDX39A, CDO1, AKT1, ABL1, PDE9A, ADORA1, PAWR, PRKAR1A, MEAK7, CLDN18, CD27, BMP6, MAT2A, FBXO6, SYCP1, SNRNP27, CFD, GRIN1, SRC, MKNK2, EFNA5, ANO10, CTTNBP2, CRYAB, TUBGCP3, TDO2, HS3ST1, STAT1, KIF2A, TPR, RAB11FIP1, MAP2K2, HOXB6, ZMAT3, UGT1A9, STIMATE, PPARD, LRRK2, KLHL12, PIN4, NKD2, CAPG, SPO11, TAB1, PTPRN2, PCYT1B, ABL2, GALNT18, WWTR1, PRKAR2A, APOE, PTPRO, TIAM1, PEA15, BLM, RACK1, S100A8, SEC24D
Column: pone.0200003.s006.txt--Unnamed_247

Genes (632): CASP5, RPL37A, RBCK1, CHUK, CDH2, CCR1, PFAS, DDX25, MAP4K2, GABARAP, FLOT2, MTERF4, GATA3, FHOD1, FBXO6, KRIT1, IKBKG, PRKAG2, NPAT, CFL2, FAM20B, PDE3A, PLSCR1, DCLK1, KCNIP2, OXTR, KCNA3, KLB, SYF2, RPL28, GATA2, ATP5F1A, ZFYVE19, EEF2K, CIMAP3, IQGAP1, ATP2A2, RAPGEF4, DAG1, RBX1, MOB2, DKK2, GLRX5, ESPL1, TGFBR1, AXIN1, EIF4A3, PDPN, POLR2A, MPV17L, ALDH6A1, RHD, CX3CL1, KPNA6, WDR48, JPH3, H3C6, KDM1A, FDPS, GALNT18, CHRNB4, GLRB, MAOA, RPS20, APRT, EIF2AK2, JAK2, ATP6V1H, CXCL10, BRWD3, CAPG, SYT16, SLC1A7, WIPF2, MET, EGF, MYO18A, INSL4, AKR1D1, OR1J4, CYTIP, TRUB1, HMBOX1, POLR2B, NRG4, OR2L13, NID2, BCAS3, SHPRH, BAK1, RAN, SCT, SPINK4, ST18, DAB2IP, CLIC1, PAFAH1B1, SLC25A31, DMC1, RBP4, THBS1, DRD1, GDF5, ACOT7, KITLG, PML, OMG, PPARD, CHL1, NCR2, ESR1, DYNLL2, NEUROG1, NDOR1, NOTO, WNT1, STX1B, CRIP1, MMP15, CHCHD10, TRNAU1AP, NR4A3, MRC2, NMT1, AGTRAP, SGK3, ALDOA, SGCG, XBP1, GNRH1, MAX, CALM3, ABCB7, KCTD17, SNX33, MKKS, PXK, ATF2, HFE, RPL38, RIC1, CRHR2, KLRC4-KLRK1, SFRP1, CDC42, CRP, RPS14, PSMA6, MALT1, GNAS, INHA, MSRB1, CHRNA5, MIF, PSME2, NOX4, PLA2G1B, ZP2, BMPR1B, TIMM10, RPP21, TF, MYH9, ODAD3, MPHOSPH9, RNF139, ELOVL7, ATPAF2, CD247, GPIHBP1, THOC6, ALOX12, RAB14, KCNJ6, SDC4, PSMA7, EPHB3, PMP22, GHRL, PRKAA1, ESRP2, MAPK8IP2, FAU, SKA1, RPS27A, ZMYND11, COL4A3, SLC4A5, ANXA5, EFNA3, ACHE, G6PC3, HMGA1, GNL3L, CDC45, SNAI1, NCAPG2, CCL21, PI4K2B, HGF, IFITM2, OR52E4, ENPP6, HBB, HHEX, CYB5R1, ZNF304, ANKRD17, CLDN7, ZMIZ1, RANBP2, LCK, DLL1, SHC2, ANKRD27, STRAP, RARG, MMP14, OR2T33, HSD17B11, FLOT1, AIF1, UBE2D4, PEX14, FABP6, ZBP1, ZFYVE1, SIN3A, PTTG1, KLHL12, RAB3GAP1, BATF2, TSG101, RPL19, HTR5A, ITGA1, MAP9, NUP42, GLS, SEC13, VDR, PDE4D, SDCBP, IL17RA, BCCIP, TUBB6, PSMD9, TM2D1, CARD14, PRKCD, PF4, NOC2L, LMTK2, TUBGCP3, PLCD1, CAPZA2, ZNF189, BPI, ANGPTL3, AOX1, NOG, EPHA2, PPBP, MESD, OR6C68, F2RL1, ARHGEF2, IL17B, RXRA, SMC1A, MSRA, NME4, TNFSF4, NGFR, CDK5R1, FHOD3, KIF23, SGCB, PIK3CG, ADGRA2, INHBA, SLAIN2, LILRB2, RAC1, PDPK1, TRIM16, CASQ2, SSH3, LPAR1, EPM2A, WFIKKN2, SKA2, MAPK1, LPA, GTF2H5, NINJ1, EEF2, MNX1, CORO1B, FOXO3, LILRA5, UVRAG, DCC, PIAS1, TGFB3, TRPV2, DPY19L2, AK3, TTPA, SOCS7, GRM1, H4C8, MAP3K10, VPS33B, SPPL2C, RAPGEF2, IL25, PEX11G, IDH3B, CLDN9, GPRC5B, LATS2, ARHGEF7, PNPT1, PHB2, SMARCC2, AVPR1A, KCNK13, NOP58, DLD, ENDOV, STK25, SLC6A18, FOXB1, ITGA5, USP11, ADPRM, HERPUD1, GORASP1, CNGA3, NDNF, IGF1, RTN4, PSMD2, SLC17A7, KIF13B, MACROH2A1, RHBDD1, PLA2G12A, LGALS3, PQBP1, CAPRIN2, IFNE, ATP6V0B, FOXA2, ARHGEF11, PRKAR2B, STK4, SLC45A3, PARP11, GIGYF2, TYRO3, COLEC12, KLHL1, PRKCA, RB1, TAF1, AKR1B1, SIPA1L1, DAXX, HGSNAT, USP17L2, DLG2, CMTR1, EDF1, ST6GALNAC4, SYNPR, HES1, CTCFL, FXYD4, CHID1, CCL24, RASGRP4, STIL, UBE2G2, HTR1B, NMU, P2RX2, RNF103, SERP1, SPC25, P2RX5, PLPP3, CASK, PRKACB, PDC, PPP2R1A, KDM4B, FYN, TNK1, CDC20, PLA2G3, MYCN, POLDIP3, MBD3L4, CREB1, ZNF140, ARHGAP21, H4C1, TTYH3, SERPINE2, FGF7, OR4D2, GABBR1, RELA, CXCR4, TRPC3, GOLGA4, WEE1, SPHK1, SLC12A2, CEBPG, TIGAR, CD74, ZNF141, AKAP1, HOPX, GEN1, SMAD4, NFKB1, AMPD1, RPL6, BST2, CBLN2, HTR2B, ERBB2, SEC23IP, TRAK1, LEFTY1, PHIP, H4C2, SERPINE1, EDA, CACNG5, SUMO2, STXBP4, STUB1, CCL7, CACNA1H, FMN2, ATM, ACKR1, EDN1, NUP153, LGMN, AASDHPPT, BARHL2, PTGS2, TNN, HLA-DPB1, IRX3, LDLR, SLC25A48, ACSBG2, BIRC7, XRCC4, VPS11, ARHGEF26, SPMIP6, ADGRG1, HTR3B, SERPINF1, SAA1, LVRN, IL7, HACD3, DDX39A, MTSS1, GPR152, PITX3, CALR, PAM, GRIN2B, CUL3, LAMP5, LRRFIP1, ELMO2, SNRPC, KCNK3, RAB27B, PTPN11, ILK, ATP2C2, FGB, PROX1, CCNH, IRF1, MMP26, ATP1A3, OSCP1, TBP, NDEL1, ZC3H12A, PLAU, GRIN3B, NTSR1, SETD2, OAS3, CUL4B, ARIH1, ACAD11, SMARCA4, KIF4A, YJU2B, IL6R, PLA2G4D, RAB8B, TGFB1, CAV1, PFKFB4, SGCE, FRS2, BIRC6, PTPRG, TRIM63, TBC1D20, OSM, TNFRSF11A, ELOVL1, SLIT1, GPR19, VANGL2, GC, RNF144B, KIF1B, GRIN2D, OR1D4, TRIT1, RAP1A, HOXB5, SCD5, SPTBN1, TLR7, WNT2, BAIAP2, SUFU, COL4A1, DOLPP1, NRP1, FLCN, FBXO45, RAC3, IL1B, GUCY2D, RAB24, SKP2, GNG5, DNM1, CENPF, IHH, H2BC14, GSTZ1, ARPC1A, ATP2B4, TMEM225, DIS3, RIOX2, APTX, FLNA, COL1A2, EFEMP1, SIVA1, AKAP13, STK11, PDE5A, GH1, ABCA7, ACTR8, MAP3K14, TMEM67, UTS2, GJA1, CHIA, CDKN1A, EHD1, YWHAE, SOX6, C15orf62, TNFRSF4, IL10, MFNG, CNR1, SYTL5, DNM1L, BAZ1B, ATP2A1, KCNAB2, TNIK, VPS26A, UCP2, MTARC1, EEF1A2, TRDN, UNC13A, RAB3C, CLU, SLC75A1, ADA, KBTBD7, ARSB, FBXO4, MVB12B, GFI1, ARRB1, SCP2, FBN1, HLA-DPA1, PAF1, MYO10, STX4, RPS6KA1, PSMD4, NUP85, SMO, MPC2, RNF13, RBMY1D, YES1, HEXB, PC, SRRM1, RUVBL1
Column: pone.0200003.s006.txt--Unnamed_248

Genes (629): DAB2IP, CHPF, FZD4, MTARC1, RP1L1, RPL13A, TBC1D8, APOE, FAP, OSBPL10, TGOLN2, ABCA7, GCAT, EIF2S2, FCER1G, AXIN1, DENND4A, SPRY2, LAYN, CCDC39, LRRK2, KNCN, TADA3, ZNF214, CCL4L2, DDAH1, FABP6, NUP85, CCL20, TAC1, TNFSF18, C1orf210, ACTR5, OTUB1, RASA1, RSPO2, GGT1, VTCN1, NMUR1, TRAF4, OR14L1, DSTN, MED15, BAG3, UHRF1, CRTC3, F7, IDH2, CTNNB1, NDEL1, SLC4A7, DLG1, ERP29, FYN, HSP90AA1, ADH7, RAB14, TXN, ALX1, SPAG4, MCPH1, FPR1, CD46, NCAM1, KLRC4-KLRK1, DNAJC5, CFD, ASIC1, CDKN2B, ATAD1, MPG, DHX37, NRG3, DDX3X, KIF6, DKK1, F11R, SOX7, SEH1L, VEGFD, NPR1, LMO4, NEUROG3, ERBB4, HNF4A, DNER, PTPN1, MAPK8, CUL4A, AGPAT2, PPME1, USP4, PREX1, DSC2, CD28, YAP1, TSG101, UBQLN4, SUMO1, GTF2H5, PRKACG, IRF2, PCYT1B, PCSK5, MEF2C, SLC22A5, KCND1, UBE2W, UNK, CALCR, EIF2AK3, SLC26A4, AVP, SNX6, VTN, FOXC1, SLC30A4, SIX5, PRCP, SMPD2, ITGB1BP1, PSMD14, RUFY3, CLIP3, ACACB, NUDT7, LYST, GPRASP3, PKD1, DAZAP1, RPS6KA4, EXOC3, CDK1, OR1Q1, TNNT2, SNAI2, AIF1, KLF10, CXCR2, GNG7, GATA3, MALT1, NRXN1, HLA-A, ME1, CYP4A11, ATP1B1, PSPH, PF4, CALB1, IKBIP, BAX, GALNT16, SCN11A, NCOR1, UNC93B1, NCKAP1L, UBE2S, SEMA4F, CXCL12, KCNG4, HIF1A, AGBL5, CAMK2B, POU2F2, FIP1L1, TGFBR2, XPC, ITGB1, PITX2, GJA10, FGF14, RPS17, AP2A1, RBM27, NDUFB8, LMTK2, AAMP, HNRNPK, SPTBN5, GHR, GNG3, FOXB1, LIG4, MCHR2, GPR179, KL, EFNA1, GYPA, NEK6, DYNLT2, ANXA1, GPI, SLC2A1, LIMS2, RAC2, RRAGA, STYXL1, RAPGEF1, NF1, UCN, SLC22A2, CXCR5, AKT1, BMP4, RAB8A, CCND1, OR4C3, FGF13, DCN, MAK, SLC36A3, KRTAP10-5, SSH1, IL2, KIF5B, HFE, S1PR1, PPP1R9B, IFT20, MAPK8IP2, MYL3, OR4B1, NOS2, MAP7, SNX1, MYLIP, ZHX2, CCDC88A, SPG7, FAT1, BMP3, RANGAP1, MAP2K5, SNTG1, SMPX, ENDOG, VIP, SPCS3, MRC2, RAB3C, SPTBN2, OR1M1, MC3R, ELP3, ADCY3, IFI27, NPHS2, ADAR, NGF, OR4M1, CCDC28B, SNCA, MED8, PRKCQ, SNTB1, GABPB1, KIF26B, CILK1, RAB1A, TGM2, OPALIN, SND1, NLRP1, ADM, PRKX, SETDB2, USP50, STAR, POLA1, ASZ1, FBXO3, PIH1D1, DAZ2, STMN2, SLC22A11, KCNT1, HTR3D, AAK1, HNRNPC, PCNA, NUP54, DDX11, MST1R, PSME4, HTR7, CACNA1D, ORC3, CAMK2A, RETREG3, OR6C70, EIF4A1, CUL7, KIF14, SLC5A6, TMOD2, ZEB1, ANKRD6, PSMA6, EIF2AK2, BRCA1, GDPD1, MTREX, TNF, NHERF1, TFAP2C, PFKL, MSN, HLA-DRB3, SGCG, PLA2G7, MKS1, MOS, MEF2D, JDP2, TNKS, CACNA1C, GRIP2, SLC52A2, OGG1, ATF5, BBC3, CSF1R, KIF2C, DUSP4, NR2F2, SPIRE2, ABCC4, AGAP2, HAUS2, ASAP1, SH3BP4, IRAK3, SPP1, SENP2, COX8A, ELL, GSK3B, PTGER3, HSPA5, PSMC2, TMEM39A, MYADM, MYH6, RAP1GAP2, DPY19L4, DMRTC2, OSR1, CHRNA1, ATP6V0C, DLG3, CCN4, SLC1A3, EGR2, AKR1C1, FGF22, PPM1G, E2F1, DYNC2LI1, PTK2B, ATP5F1D, FGFR2, SLC6A11, DRAXIN, FGF8, SNX3, UBE2L3, DSG2, HLA-E, GALNT7, MYH10, TNFRSF14, PIGU, MINK1, ANKRD17, ZNF141, ATP6V1E1, CHRNA3, ACOX1, GOLGA2, IRS4, DENND1A, SPOCK2, HKDC1, OASL, CDC20, SLIT3, PRELP, RET, PUM3, H3C6, ERCC6, LY6D, RPS4Y1, SCARA3, ABHD12, PYCARD, KCNJ11, CEP250, EPHB2, UTS2B, OXCT1, FBLN1, GALNT15, SLC49A4, POLR2G, RAP1A, CHD4, CRH, GBF1, CAV1, MAPKAPK3, CCL3L1, CRISP1, NLRP2, RIMS3, PATL2, POLR2B, PXDNL, USP16, UQCR10, HPD, ABCC11, SPTLC1, VPS9D1, THBS1, RHOQ, CHAMP1, PARPBP, MB, COL4A1, ARID1A, LAMTOR3, TMEM225, TRIP10, PXDN, FHIT, MC4R, TFAP2B, CCR2, MBTD1, BMAL1, HES1, RAPSN, TLR9, CXXC1, ACADM, LIFR, DUSP22, CACNG3, VPS36, WNT5A, EPHA4, UBL5, LEP, RNF7, WWP1, TRPV3, BCAP31, LYN, ARHGDIA, RPS3, CBLN1, PRKAB2, TTN, DRD2, RANGRF, IKZF1, RO60, MN1, KCNJ13, CADM4, ARHGEF18, PROZ, PYDC2, LCK, VAV1, VDAC1, ZBTB7A, COL4A6, IKBKB, ATG14, SLC10A7, NSL1, CLOCK, PRKAR1A, FGF23, NOTCH3, SHC1, KLC3, TRIM37, DNM1L, NUP210, SCX, XRCC3, ANAPC10, COG4, POU4F2, RAB3GAP1, C8B, HOMER2, SDC1, FGF9, FBXO7, IFIT5, INPP5K, FZD1, EXOSC1, ARRB1, RPL38, PSMA3, HDAC6, TNFSF8, APOBEC1, PLK1, CREB3, SOX2, SLITRK6, CDK5R1, KNG1, STOM, IPO13, DNAH2, VAMP8, NAPRT, RDX, GATA5, ETNK2, NSUN5, FKBP4, PFN2, OSBPL1A, SLC4A10, PRAMEF7, VWC2L, NDN, ZPR1, RPS6KB1, UPF3B, CD300LG, MAP3K5, CYBB, ARF1, IL1B, CD40, RPH3A, TRIM21, KCNJ4, POLD2, COL28A1, EHD2, YRDC, ID2, MSH5, C5, NKX2-5, IL13, CTH, RPL9, CIART, SYT2, TICRR, SRI, MAPKAPK2, HCN3, BTN3A1, VGLL2, COA7, HDAC5, DNMT1, EXOC3L1, MUC17, BPTF, LDB1, ERF, MISO1, SRC, DENND6A, ZFPM2, ELL3, FASN, MAGED1, COL1A2, FOXF2, DNAH5, NTS, CALCRL, ALDH3B1, ATP7A, DDX46, SOBP, SDR42E1, CNR1, FOXO1, ASPDH, PDE3B, IGF2BP1, CHRNA9, FGF10, TRIM24, GGTA1, RNF152, IL1R1, ERBB2, RASGRP3, HSD17B7, GALNT9, TOX4, TERF1, HPCA, LUZP4, MYLK3, TIAM2, TNIK, RAB7A, ZBTB16, PPP4C, WFDC2, SAP130, NDFIP1, TTYH1, BCL2, WWP2, OR2M7, CASQ2, LDHA, SH3GLB1, ADAM8, TRIM38
Column: pone.0200003.s006.txt--Unnamed_249

Genes (638): CACNA1C, NPPC, DDX11, KCNA5, P4HB, SCMH1, FBXW7, OR4L1, PPP5C, TGFB2, TIMP3, BRSK2, GIT1, ENTPD2, IFNL1, SHH, STK25, KIT, RPL12, ACAA2, ADIPOQ, HNF4A, VTN, DLL4, NISCH, LEF1, EPS15, UGT1A7, NRTN, UPF3A, RNF19B, RXFP2, SORT1, MUC3B, DDX56, BHLHA15, OR2M5, TTC19, DUSP29, CHRNA3, GRIA1, BCL2, ASIC2, RAB25, BRCA1, RAB8B, PGAP3, RNF41, ITK, SFTPD, KLRK1, MYO18A, DBP, ACTR5, PCSK9, RPIA, SERINC1, RRN3, RAD23A, SLC5A12, NPR1, RBPJ, FBXW11, NOS2, YEATS4, DAPK1, SLC26A1, SRI, SPEN, TMOD3, RPS10, IRS1, COX7A2L, ABCC8, PTPRZ1, ALPK1, NVL, GALT, HNRNPU, EXOSC9, FGF6, PAN3, ANAPC2, DDX27, CAPRIN1, CDH4, CFLAR, BSG, KCNH6, RPL8, HAPLN4, KCNK16, GUCY2C, RUSC1, RNPEPL1, TP63, RPN2, CHRNA2, IPO5, SDCBP, SNX20, HSPG2, RP2, DACH1, MEF2A, HPCA, DRD1, MCEE, CXCL12, BEST2, ZNF331, KCNQ4, ASXL1, BACH1, GRIN1, RHBDD3, TMOD1, SLC25A13, BEST3, FUT8, SELPLG, HOXB3, GRB2, CCL19, ZNF365, ABCB8, ADAM9, EXTL3, HRG, IFI30, HBA1, PKD2L1, FOLR2, CDKN2C, PHF2, ARL6, NEUROD1, ZNF366, SRMS, GBP1, HAVCR2, GPAM, ALDH1A2, MAD2L1BP, GNAQ, H4C15, CTTN, RFX4, NPFFR1, AVPR1B, SGK1, CPT1B, CNOT2, FOXJ1, HLA-DQA2, WNT3, RANBP9, PTGS2, RSAD2, KCNK4, PRPF40B, KDM2A, MS4A6E, TIAM1, PAX5, TGFB1I1, DEFB126, TMED7, SCX, TMEM175, CENPN, CCL3, UVSSA, FAP, MSN, MYBL2, RPGR, PDE11A, RIPK3, ARIH1, VDR, TLR2, GTPBP4, GALNT7, ENPEP, NKIRAS1, TRIB1, GATA1, MTRR, CELF4, CKAP5, TACC3, IFNA8, CDH2, PPIA, KATNB1, WNT9A, CAV1, SAMSN1, MOV10L1, POP5, PYCR2, MELTF, PIP4K2A, RNF113B, NRXN1, NR1H2, CDC42, SLC39A4, WASL, ROCK1, ZNF154, TENM4, BRAF, GNAT1, GPIHBP1, MAP4K3, CDIPT, HEMK2, DNM2, SERPINB5, SMPD1, ESR2, HMGB2, CDKL5, DPF3, TWIST1, DKC1, PLA2G2E, GLRA3, SIRT2, RRAGD, NTN1, CRTC3, RAB31, PAM, YWHAE, EPO, TGFBI, ADAM8, ARNT, FGD4, MRPL46, RB1, HSD3B7, ZNF189, CACNB2, BBS7, LRFN1, RAB27A, DYNLRB2, PAK1, SPRR2A, SREK1, IGF1, COX15, CEBPE, GFRA1, MPO, PKD2, SRC, EP300, WIPF3, FZR1, TMEM9B, ITCH, FBXO31, AIF1, NOS1, GNL3, SALL1, COPS5, NPNT, MRPS14, CDK6, CTNNA1, SND1, LIMK1, RAF1, TKT, DNTTIP1, STAT5B, NCKAP1L, GPC4, PTK2, ACTC1, CIAO1, PIK3R4, SOCS1, NSG2, SFI1, AURKC, TEK, GRID2, RUFY3, SOX6, NRBP1, CENPV, SESN2, F2RL1, MCOLN1, KCNH8, PPP1R18, PYDC1, TGFBR3, JPH1, CREB1, SLC6A1, RHOB, KCNA2, FLCN, HTT, PCGF1, NOL8, KHDRBS1, ITIH4, FARP2, RPRD2, ATM, CRYAB, KIF5A, RUNX2, NR0B1, PRKG1, PCID2, ITGA6, SYNGAP1, HECTD4, CSF2, MDFI, UCN, SPOCK3, SURF1, AKAP9, KCNK12, APOE, PTCH1, CASP8, WNT2, STC2, ZFP36L1, SOX2, EHD3, ELANE, ICE2, RACGAP1, GNG12, ATP6V0B, FBLN5, TLE1, DCHS1, SOX11, PCBP4, NDUFA8, SEMA4F, GCK, SOX4, PDGFB, RAPGEF2, MC4R, OR2M4, NTF3, ELAC1, INTS13, BCR, B3GNT5, TPP1, LSS, MME, ALDOA, TRPC3, SLC40A1, ADRB1, KIF24, DDX19B, CXCL2, FZD10, CSF1R, AKAP10, JUNB, CPS1, FCGR1A, CDKL2, FGF13, FFAR3, PARP1, DNAJC5, PMP22, TUBG2, INPP5B, MITF, ZMIZ1, ZNF746, MAPK12, SETX, TSSK4, EPB41L1, SLC17A4, ETS1, PSMA5, PRKACG, HMGA1, AVP, CNGA4, HPRT1, C8G, SCN1B, NT5C2, VGLL2, TDG, ASB1, DPP4, WNT5B, NEDD4L, LGR4, PIK3C2A, RNF181, KIF2B, FBXO5, PRKAG3, OR5M9, SPRY1, KLHL21, ADCYAP1R1, ACSS2, COL13A1, WNT4, ATP6V1G3, CDC27, MMP13, ACE, RPA1, G3BP2, HSPA1B, RPS18, CCR2, OR2G6, ROBO1, FKBP6, FAS, ENDOU, TCIRG1, IFNLR1, TM9SF1, SCG3, LGALS7B, CHRNA6, VAV3, OR13C4, FNBP1L, LRRC47, AHSG, TRAPPC9, CCNL2, NDFIP1, CNP, CRH, CCL23, TUBB1, PTPRA, EFHD1, BRMS1, FXR2, FKTN, FDFT1, BMP5, SPPL3, NUDT21, PTTG2, ACSL4, OR4S1, KDM8, OR52N2, UBQLN4, BBS5, MT3, TMEM187, HEY1, IRF1, ING3, AARS1, NCBP3, TPTE, MED15, CCDC61, CUL3, AKT1, SWAP70, TLR5, NDRG4, CLCN5, PACS1, PACSIN1, ATOH7, IL13RA2, HOXA4, ASRGL1, GABBR1, P4HTM, APOD, FGB, CTSG, ESR1, NR5A1, DSC3, RNF40, ZDHHC9, TBC1D10B, BCKDHA, AVPR1A, OR4D10, INPP5F, ATP2B4, NCK1, DGAT2, MAPK1, RAP2A, GATA3, ARRB2, OTUD7B, GATA6, CLEC4A, EXOSC8, PLAG1, RIC8A, BTBD18, TAF10, CACNA2D1, TESC, WNT3A, SORBS2, GGT1, PRKAG2, HDAC4, SPEF2, HCN1, PNLIPRP2, SFRP1, SPARC, CSGALNACT1, IFNA13, FGF16, APOA2, LMNA, EIF2S3, HLA-DRB1, CCNB1, NACC2, TNFRSF21, MSGN1, SYNE2, MYC, CAPRIN2, CORO1A, TAC1, C1GALT1C1, DLX1, EGFR, KATNAL1, TTPA, MVB12A, DARS2, TJP1, PAFAH1B1, ZNF451, CACNG2, PLXNC1, OOEP, SYT10, GOSR1, OLR1, SLC34A1, TF, MCF2, STK3, RPS28, SLC1A2, CCL5, ATAD2, BOC, PAK2, CAMK2D, CALM1, ERCC4, E2F8, CYBA, MECP2, MCF2L, RACK1, SLC52A1, ELOVL5, LMX1A, DPEP1, CALR, PIGN, FLOT1, TPR, CHRD, OR2T6, WNT10B, HOXA11, ARFGAP1, DEFB103B, IFT81, ADM, CEBPB, TENM1, H3C1, MAEA, NKX2-6, DAB2IP, AMBRA1, TNFRSF10B, CCNB3, LAT, ANXA2, ELAPOR1, KIF4B, AMIGO1, ZBTB1, DUOX2, WNT5A, SEC13, PSMB8, TLR8, PCLO, ZFAND2B, ECT2, EPHA10, ZDHHC7, ACTN1, FMNL3, NUP155, RNF122, SLC11A1, PRDX6, FPR1, GJA5
Column: pone.0200003.s006.txt--Unnamed_250

Genes (637): TTLL5, CTTN, OR5K3, BACE1, MINK1, CTSH, CXCR5, RORA, PLA2G4F, KLF4, RBBP7, PSMD10, SCN3A, RFC4, POSTN, ERO1B, IL3, EED, CYB5R1, IL1RAPL1, KPNA4, OR11H12, PTK2B, OR9A2, TRIM5, C10orf90, CUX2, MAP10, NMNAT2, XCL1, BCL2L13, NTN1, PDCD10, ZNF280C, RPL30, OPN1MW2, AQR, ABL1, LEMD2, WDR5, CST3, ANKRD2, MALT1, TNFSF8, PPIB, SLC4A1, FGA, EPHA7, SP3, NKX2-2, JAK2, P4HB, ANKFY1, BORA, TAMALIN, TH, SCN8A, SPPL3, SLF2, TNFRSF8, SAP18, DPP4, BTG2, FGF2, ATP9B, BMERB1, MAP2K2, GSDMC, RNF121, RAB3GAP2, SCUBE1, PSMB1, PSMB8, ADAMTS13, IRF3, RFX6, SULT1C2, KIF22, OXA1L, OR2A25, ABCA8, TCF21, ATP4B, CXCL3, PRKAG3, CLCN4, GCSAM, FFAR3, P2RX3, NTN4, ADCY10, SRGAP3, ISCA1, NUP62, TK1, GCLM, TLR2, RAD21L1, USP17L2, PKD2, CH25H, INPP5D, IL1B, OR2G3, INSR, PTF1A, STK4, PIGN, RPL7A, DCC, RAVER2, SEC24A, SLC45A1, SART1, PSMD2, KRAS, FGFR1, CCL16, GCNT4, WIPI1, TATDN1, PLA2G2A, EXT1, CADPS2, CRH, MYH9, PABPC1, CYP8B1, ATXN3, FUZ, SLC1A2, MTX3, PATZ1, HGF, IFNW1, RREB1, PCDHGB2, F13A1, GPR132, TMED10, CBL, BAX, CAPN10, IL26, ELF3, CASP6, NLRP6, POU4F2, ORAI1, SRCIN1, SYT3, NDRG4, PAPLN, STOM, IGL, TOPORS, RPS15, HSD17B10, RRP8, KAT8, MSN, HOXA11, TRPC3, SLC7A13, PPP1CA, SLC22A6, CIAO2B, AGT, DMBX1, ANPEP, GLRX2, MAP3K10, MTG2, HNF4A, ASB4, LGR5, ANTXR1, SEMA6C, ADRA1A, ANGPT4, CD244, SLC7A10, ATP11A, VEGFB, FLOT2, CPEB1, PTHLH, NOSIP, TLR1, SPTBN4, INCA1, RPL8, GUCY2F, WFDC1, TEK, RIMS2, CXCL17, GRB7, CAV1, POLR3B, ETV4, TRAF1, SCNN1B, IFT81, HUWE1, LGMN, PKIG, HRH1, CDC20, DNAH7, MMP14, ATP13A2, MAP1S, CSRNP2, ALDH4A1, MYH7, NOB1, CARM1, AP2M1, MIGA2, FZD2, ATRX, SLC39A10, WIPF1, GRIN1, WNT1, FCER1G, APPL1, SPG7, ARL8B, SRPRB, TLN1, CCL5, MRPL49, NCK2, SYVN1, DLL1, ELK3, VEGFD, SEZ6, GAMT, ARL3, HMGA1, CEP41, CNTF, AIFM1, DUSP16, TFAP2B, PIAS4, MARCKS, DISC1, ENG, MSH6, VPS41, LRRTM4, CARNMT1, SKIL, P4HA1, GJA5, DGKQ, KIF2A, STX5, FUT7, ETV1, LIMD1, PAK2, ERI1, NPM1, XBP1, YAF2, PRKCI, TNFRSF21, NPB, TRAF6, RAB29, OSTF1, PLN, LRRK2, UGT2B15, EIF2AK2, GLMN, BMP4, NPM2, CDK5, SEMA6D, PPP1R9B, ST8SIA2, SMPD4, RGS1, SURF4, TXN, SEC61B, RNGTT, KDELR2, ILK, THBS4, CCR7, RAB4A, PTGS1, CLCN1, IRS2, PRKCZ, CCL15, CENPV, CXCL11, MAPK9, HGS, SKIC8, BRINP3, SLC2A1, TRIB1, GPC1, PTK2, RBM10, CTNS, SCG3, RFX2, TRPM4, BCLAF1, SS18L1, SPON2, RHOQ, AVPR1B, NPHS1, HNRNPH1, GGH, ARG1, ATAT1, KCNK4, GIGYF2, MCF2L2, CDKN2A, TP73, POU5F1, RXFP3, GRIP2, BCL2, UBE3A, RNF2, MS4A6E, RPL35, ACVR1B, SLC17A1, GBP2, GPR173, WNT5A, GBX2, PTEN, KIF5A, PRSS37, USP39, NR1I3, XIRP2, PITX2, MAPK1, HNF1B, ASNS, CUBN, AFDN, HP, LRP8, YWHAE, KLRK1, SMAD4, HLA-A, SGK1, ADAMTS6, RAB26, PSEN1, SACK1D, PREX1, LSM6, TDRD5, DUSP3, CDCA8, PLCD3, ZNF551, SPO11, ARF3, VTI1B, CD4, CD79A, AGFG2, IL4, FOLR3, RCHY1, RNF114, MEF2B, ADAMTS3, GOLGA2, COL5A1, NFS1, GSDME, DNAJC7, ATP7A, NPNT, PSME2, DOCK9, FGFR3, SPTLC1, RANBP9, AKAP6, ITGB3, SH3BP5, DBH, SETMAR, SERBP1, ITGB1, CRADD, NEFH, AKT1, JUNB, OR52E6, NAPG, NOX4, SLC29A4, TIMM9, GOLM1, POU2F2, CTNND2, BRCA1, GABBR1, PSMC3IP, PDE1A, REEP3, FLNA, GTF2H5, KMT2A, NDOR1, MEF2C, IRS1, P2RY13, PAPSS2, KCNF1, FN1, EPO, CACNA1I, SPATA7, CDC5L, STOX1, MAEL, FBH1, RPS3, NRXN2, KCNN2, PPARA, OPRK1, TMEFF2, SYK, TCP1, OXTR, ATRAID, CX3CL1, ATP5F1D, SIAH1, RPS19, PRKACA, NUCKS1, HDAC7, POC1B, IFIT2, ECM2, TENM1, SPTA1, PTTG1, DYNC1LI1, OR4A15, TAX1BP3, CREB1, ANXA11, GGTA1, GPR15LG, WASF2, AJUBA, STX10, RBBP4, CTSB, PNP, VAMP7, WNT3, KCNK3, ITK, GPX1, GPRASP3, PHF6, BCHE, H4C3, HIPK3, CSNK1A1, PTGDS, SYT2, STAT1, OR2L2, PXN, LATS2, GRM1, ELANE, SSB, WASHC1, SIRT2, ACSL5, HNRNPK, HPCAL4, ABCG1, TLR10, KIT, RGN, TSPY8, RPL23, RB1, GNPTG, NR3C1, FLT1, PLA2G15, AURKA, SARDH, FRZB, CUL3, CAMK2A, NPFFR2, PSMF1, SLC30A5, DHX15, PDZK1, AGO1, HLA-C, OR11H1, PROM1, HAS1, AKR1C3, COASY, IL12B, DNAJC1, DOK4, BRD4, HBG1, BEND6, POLI, TRAPPC9, SLC36A1, FGF18, TPX2, CACNG2, RXRA, SUPV3L1, OR8U9, CDH4, GOLGA5, AP3M1, LITAF, PMAIP1, NCOA6, PRKCQ, GRB2, TSC2, CDC34, DHTKD1, PASK, RASSF2, DLST, GNAO1, MAP2K3, PIK3R2, SIX4, FDPS, GCNT2, ESR1, PSMD4, ATP5F1B, ICA1L, KCNH7, NUP93, ABCA3, S1PR1, SIAH2, CORO1B, P2RX7, KDM4D, ZNF155, TGFBRAP1, PDCD1LG2, MYOC, TTC8, MTNR1B, CLIC4, H4C11, CCR2, LHX9, SEC61G, PSMD3, HLA-DQB1, MAPKAPK2, RDX, UBR1, FGF12, CHST11, PIK3R1, UBE2E1, TNFAIP1, PAX2, SOX7, MNAT1, SEMA3A, CETN3, ACSM3, TNNI2, STX18, P2RY12, PAK3, CHRNB1, RASGRP2, GUCY2D, EPHX2, PRKCB, UBA52, U2AF2, CEACAM1, B3GALT5, RGS8, YWHAH, CHMP2A, KCNJ4, HLA-DOB, ATP5MG, MT3, CAMK4, CHD1, LMOD1, ELL3, RP1, PRDX2, NFX1, EIF2AK3, CHPF, TBC1D5, CALML5, DHX36
Column: pone.0200003.s006.txt--Unnamed_251

Paper: PMC6049916 (part 75 of 145)
